Source: Rummagene, which extracts columns of genes from supplementary tables. Genes are given as human symbols even where the study used another organism, and not in the table's order.

Genes (9): AHR IL10 IL17A IL22 IL4 IL9 SPI1 STAT3 TBX21
Column: viruses-16-01387.nxml-Table_2-Primer

Paper: PMC11437511
